Gene lists read by software from the paper's tables and supplementary files (Rummagene). Names were converted to human gene symbols, whatever the organism studied; row order is not kept.

Genes (5): ASXL1, CEBPA, NPM1, RUNX1, TP53
Column: main.nxml-Table_2-Mutation_detected_n; BNEO_NEO-2024-000544-mmc1.pdf-6-Mutation_detected_n

Paper: PMC12311517
